Paper: PMC10809458
Source: Rummagene, which extracts columns of genes from supplementary tables. Genes are given as human symbols even where the study used another organism, and not in the table's order.

Column: 41065_2024_Article_310.nxml-Table_7-Gene_Symbol
Genes (72): SDC1, CD52, PSMB9, IL32, GADD45B, MYC, MAPK8, CD2, CCR2, CXCL8, KLF4, SOCS3, TNFRSF17, IL7R, PTPRC, CCR5, HLA-DOB, IL6, TNFSF10, NR4A1, MMP1, SFRP1, LAP3, FOSB, EGR1, SLC2A3, JAK1, NFKB1, C7, CCL5, CXCL10, TNF, ERAP2, AR, CCL18, CD27, JAK2, GLI1, MS4A1, TYMS, GZMA, STAT3, FAS, TYK2, ADAM28, IL2RG, CXCL13, AIM2, SLAMF8, JUN, NCF1, CCR7, TCF4, FKBP5, CXCL2, SEMA4D, CXCL9, LGALS2, RASGRP1, FADD, CD3D, IGH, EGFR, LAMP3, SEL1L3, IGLL5, JUNB, TPD52, CCL13, MZB1, JAK3, HAS1
